Paper: PMC7074845
Source: Rummagene, which extracts columns of genes from supplementary tables. Genes are given as human symbols even where the study used another organism, and not in the table's order.

Column: v1.xml-Table_2-FCE_Protein
Genes (5): CDC42, NCAM1, OPCML, RAB3A, SYT1
